Source: Rummagene, which extracts columns of genes from supplementary tables. Genes are given as human symbols even where the study used another organism, and not in the table's order.

Genes (5): GAPDH, SPP1, CD86, CD38, CD80
Column: jcvp-80-609-s001.docx-1-Gene

Paper: PMC9536529
